Paper: PMC6744548
Gene lists read by software from the paper's tables and supplementary files (Rummagene). Names were converted to human gene symbols, whatever the organism studied; row order is not kept.

Column: 12072_2019_9962_MOESM8_ESM.docx-1-Gene
Caption: Supplementary material 8 (DOCX 26 kb)
Genes (5): CBX2 CLSPN CPEB3 GAPDH PBK
